Gene lists read by software from the paper's tables and supplementary files (Rummagene). Names were converted to human gene symbols, whatever the organism studied; row order is not kept.

Genes (12): ADCY6 BMP15 CASP3 CD40 ELF5 FSHR GFPT2 HSPA1A IMPDH1 NANOG NPR2 NRP2
Column: ijms-25-10938.nxml-Table_4-Gene_Symbol

Genes (10): BDNF BID CASP3 ELOVL1 ELOVL4 FDX1 HSPA5 IGFBP4 NLRP5 SOX2
Column: ijms-25-10938.nxml-Table_5-Gene_Symbol

Paper: PMC11507445
